Paper: PMC3610820
Source: Rummagene, which extracts columns of genes from supplementary tables. Genes are given as human symbols even where the study used another organism, and not in the table's order.

Column: pgen.1003398.s010.xlsx-Circadian_network_proteins_Fig2-Symbol_human; pgen.1003398.s010.xlsx-Dynamic_hubs_FigS5-Symbol_human
Caption: network with 193 individual protein pairs interacting at specific circadian phases (Figure 4B and **Table S3**)  List of rhythmic PPIs within the circadian network as well as ‘hub’ analysis (refers to Figure 4B and Figure S5).(XLSX)  Click here for additional data file
Genes (134): DBP CIPC MYOD1 EP300 CHEK1 CA2 HDAC1 PPP2CA VCL RARA VAV1 CLOCK PXN PPP2R1A PER3 TIPIN DDIT3 PRKCA CUL4B PSMC5 NR0B1 NFIL3 BTRC MED1 HLF DNMT3B HIF1A PSPC1 NCOA2 NME2 PASK TEF CHD4 KAT2B CUL4A EZH2 NONO SUZ12 CEBPG NCOA5 SNRNP40 CEBPA NPAS2 HCFC1 PCNA PER1 CREB3L1 BMAL2 RORA ATRX DNMT1 GNAI1 CSNK2A2 NME1 TREX1 GNB1 EPAS1 NOS1AP PPP2R5E NCOR1 GRWD1 GSK3B CSNK2B MEN1 POLA2 DR1 PPP2CB PPP5C CREM CREB3 BHLHE40 ASH2L BHLHE41 SPI1 CSNK1D DNMT3A NR1D2 CSNK2A1 PRKACA HCFC2 PML AHR MCC STAT3 BATF ATF1 RORC PPP2R1B SFPQ RXRA RBBP5 BMAL1 CREBBP FBXL3 E2F6 RORB POLR2A NPAS4 CSNK1E NCOA1 SP1 CRY1 WDR5 CRY2 LMO3 FBXW11 PPP1CC HSP90AA1 RASD1 NCOA3 UBE2I PER2 AKT1 EED KMT2A DDB1 NR1D1 DTL TIMELESS GPRASP1 PPP1CA PPP2R5D NRIP2 FBXL15 ATN1 AR MYC PHF1 NR2E3 HDAC2 NOS1 GNAI2 NCOR2 PPP1CB

Column: pgen.1003398.s010.xlsx-Dynamic_PPIs_Fig4B-Symbol_human_A
Genes (113): STAT3 ATN1 AR PXN PRKCA PPP5C HLF HDAC1 PASK DDIT3 BMAL1 ASH2L MYOD1 HIF1A DNMT3B GNAI1 PPP1CC PER1 MEN1 NR1D2 PPP1CA PSMC5 SP1 BHLHE41 CHEK1 AHR CUL4B TIMELESS MED1 FBXW11 RORC DTL NCOA3 RBBP5 PPP2R5E CUL4A VCL NR0B1 EZH2 ATRX DBP BATF MCC HDAC2 NME2 CREBBP SFPQ CREB3 NONO DR1 NPAS2 BTRC NFIL3 UBE2I CSNK2A2 PML NME1 CA2 CSNK1D DNMT3A MYC CSNK1E RARA EED SNRNP40 CHD4 GNAI2 HSP90AA1 PER2 PPP2R1A CSNK2B NOS1AP RORB PER3 RASD1 NR1D1 CLOCK WDR5 PRKACA PPP1CB EP300 NCOA1 ATF1 PPP2CA DDB1 RORA HCFC1 BHLHE40 PPP2CB TEF CEBPG E2F6 POLR2A CRY2 RXRA GNB1 NCOA2 KMT2A CREB3L1 PPP2R5D CRY1 PPP2R1B AKT1 EPAS1 NOS1 CEBPA NCOR1 CSNK2A1 DNMT1 GSK3B CREM KAT2B PCNA

Column: pgen.1003398.s010.xlsx-Dynamic_PPIs_Fig4B-Symbol_human_B
Genes (124): NCOA3 RBBP5 KAT2B POLR2A TIPIN RORC CSNK2A2 GNAI1 PPP2R5D CSNK1E CIPC VCL UBE2I AHR PER3 HLF MEN1 FBXL3 GRWD1 AKT1 GSK3B MYC MYOD1 PPP2R1B HDAC1 BMAL2 TIMELESS RORA DNMT3A DTL BMAL1 TREX1 FBXW11 ATF1 LMO3 STAT3 CRY2 TEF PRKCA SP1 PPP1CC PASK CEBPA NCOR2 NPAS2 NR2E3 HIF1A PER1 DNMT3B PPP1CB DNMT1 CHEK1 EZH2 CLOCK PPP2R5E NR1D1 NR1D2 HCFC2 HCFC1 NPAS4 PHF1 HSP90AA1 EP300 RXRA PPP2CB BTRC MCC PER2 POLA2 PPP2R1A BATF WDR5 CREM GPRASP1 NME1 PPP2CA CREBBP BHLHE40 SPI1 RORB SFPQ NRIP2 MED1 BHLHE41 DDIT3 CSNK1D CUL4A SNRNP40 KMT2A NOS1AP PML AR CREB3 PRKACA NCOA1 PCNA EED PSPC1 EPAS1 PPP5C CSNK2B CREB3L1 NCOA5 RASD1 ASH2L VAV1 SUZ12 NFIL3 HDAC2 CRY1 NCOA2 PPP1CA NCOR1 RARA ATN1 DBP NONO PXN CSNK2A1 NOS1 CUL4B NME2 CEBPG FBXL15

Column: pgen.1003398.s011.xlsx-Phenotypic_score_Fig5-Unnamed_1
Caption: more essential for circadian rhythm generation (t-test: p<0.01; Mann-Whitney U test: p<0.01; Figure 5C, **Table S4**)  Dynamic degree and phenotypic score of circadian components (refers to Figure 5).(XLSX)  Click here for additional data file
Genes (34): PPP2R1A PPP2R5E CSNK2B NONO CRY2 EZH2 PPP1CC PRKCA DBP RORC RASD1 CSNK1D RORA PER1 PPP1CA RORB WDR5 BTRC FBXW11 CLOCK NPAS2 PPP1CB FBXL15 CRY1 CSNK1E PPP2R1B CSNK2A2 NFIL3 PPP2R5D PPP5C FBXL3 PRKACA CSNK2A1 GSK3B

Column: pgen.1003398.s009.xlsx-RNAi_extension_Fig3-Gene_Symbol_human
Caption: that altered circadian period upon knockdown by at least 0.5 hours (Figure 3 and **Table S2**)  Circadian phenotypes of oscillating U2OS cells upon RNAi-mediated downregulation of genes in the PPI network neighborhood (refers to Figure 3).(XLSX)  Click here for additional data file
Genes (82): HDAC2 PSPC1 GNB1 ATF1 CHD4 NCOR2 VCL SUZ12 PHF1 CUL4B TREX1 PML NR2E3 BATF SPI1 KAT2B PCNA GNAI2 ASH2L GRWD1 CREB3L1 CREM VAV1 MYC PASK CREB3 EED HCFC1 NME1 TEF DR1 NCOA1 HCFC2 SFPQ UBE2I SP1 MCC HIF1A GPRASP1 CHEK1 NCOA2 CA2 AR ATN1 CREBBP MED1 DNMT3A GNAI1 CEBPG MEN1 CUL4A POLA2 HLF RXRA NR0B1 EPAS1 SNRNP40 DNMT3B RBBP5 DTL AKT1 KMT2A NCOR1 NRIP2 PSMC5 NCOA5 MYOD1 NPAS4 AHR NOS1AP POLR2A NCOA3 HDAC1 NME2 E2F6 ATRX DDB1 RARA LMO3 TIPIN DNMT1 STAT3

Column: pgen.1003398.s009.xlsx-Hits_Fig3-Gene_symbol_human; pgen.1003398.s009.xlsx-Hit_description_Fig3-Symbol_human
Genes (21): POLR2A PSMC5 HDAC2 PCNA MYOD1 TEF PASK RBBP5 DDB1 CUL4B GPRASP1 NCOA3 SPI1 CHEK1 AR VAV1 DR1 CREB3L1 NR0B1 UBE2I CHD4

Column: pgen.1003398.s012.xlsx-Processes_circadian_PPI_network-Symbol_human_A
Caption: terms such as ‘DNA repair’, ‘transcriptional regulation’ and ‘response to external stimulus’ (Figure 6A; **Table S5**)  Coupling of biological processes via predicted dynamic PPIs (refers to Figure 6).(XLSX)  Click here for additional data file
Genes (87): AHR GNAI1 CEBPG UBE2I PCNA NCOA3 RASD1 BHLHE40 RORA NONO CREBBP RXRA STAT3 CLOCK HSP90AA1 NR0B1 TIMELESS CHEK1 DBP HCFC1 VCL PPP2CA CSNK2A1 KMT2A RORB E2F6 AR PPP2CB RARA PML CRY1 FBXW11 DNMT3B PASK EED PRKACA DDIT3 NPAS2 HDAC1 NR1D1 CA2 CSNK2B PER1 CSNK2A2 CREB3L1 CSNK1E PPP5C HIF1A NCOA2 ATRX MYOD1 CREB3 EPAS1 NOS1 NCOR1 CSNK1D NCOA1 PPP2R1A CRY2 PXN PER2 SP1 GSK3B MEN1 EP300 MYC CHD4 KAT2B AKT1 GNAI2 GNB1 DNMT1 BTRC NME2 CUL4B BMAL1 DDB1 NME1 BHLHE41 CEBPA ASH2L PSMC5 MED1 ATN1 PRKCA HDAC2 EZH2

Column: pgen.1003398.s012.xlsx-Processes_circadian_PPI_network-Symbol_human_B
Genes (93): PPP5C AR CSNK2B PCNA MYOD1 FBXL3 NRIP2 HDAC2 VCL CRY1 KAT2B BHLHE40 EZH2 NCOR1 PER2 CUL4A HIF1A GNAI1 NCOA2 NME1 TIPIN DBP MEN1 PPP2R1A RARA DNMT3B DTL CREBBP PER1 PXN NCOR2 HSP90AA1 NPAS4 TIMELESS CEBPA AHR CREB3 DDIT3 ATN1 NCOA3 CSNK2A2 HCFC1 BMAL2 NOS1 NCOA1 SUZ12 GSK3B PRKCA ASH2L FBXL15 BMAL1 CEBPG HDAC1 MED1 SP1 TREX1 CLOCK PML NPAS2 KMT2A PPP2CA PRKACA BTRC EPAS1 RXRA MYC DNMT1 BHLHE41 EED CSNK1D NR2E3 PHF1 CRY2 CREB3L1 CHEK1 STAT3 NONO EP300 RORA SPI1 CSNK2A1 UBE2I FBXW11 PASK RORB SFPQ RASD1 NR1D1 NME2 CSNK1E VAV1 AKT1 CUL4B

Column: pgen.1003398.s012.xlsx-Process_network_F6A-Symbol_human_A
Genes (32): CSNK1E BMAL1 EP300 AR PPP2CA AHR ATRX EZH2 TIMELESS PPP2R1A PER1 CREBBP PRKCA BHLHE40 HIF1A HSP90AA1 NPAS2 STAT3 NR1D1 DBP UBE2I PER2 EPAS1 HDAC1 CSNK1D CHEK1 CRY1 CRY2 CLOCK CEBPA KAT2B NONO

Column: pgen.1003398.s012.xlsx-Process_network_F6A-Symbol_human_B
Genes (31): PCNA RORA TIMELESS CSNK1D PER1 EZH2 CSNK1E NCOR1 CLOCK EPAS1 TREX1 NPAS4 NPAS2 CRY2 NONO BTRC HDAC1 RARA HSP90AA1 KAT2B EP300 TIPIN CRY1 BMAL2 RXRA BHLHE40 NR1D1 CEBPG HIF1A BMAL1 PER2

Column: pgen.1003398.s012.xlsx-Dyn_degree_interactome_F6D-Symbol_human
Genes (1965): PRKDC RELT FLI1 KAT2A MYOD1 RNPS1 CXCR4 MYC CCDC33 ABCC2 GPS1 LDHD ATP2A2 PTTG1 VPS4B CACNA1A POLE2 SOCS7 SREBF2 TLR4 MAP3K20 CATSPERT NR2F6 P4HA1 HNRNPA2B1 GRIN2A PIAS1 PPP1R3B TCP1 CSNK1E PAK2 EIF3G PRLR NPHS1 CAPN1 PEA15 KITLG PKP4 RPL8 VTN PKP2 EXOC1 NOTCH1 KCNJ1 MCM2 CSRP3 CTBS GRPEL2 MKNK2 GCK PIM1 EXOC7 APOB TCEAL1 SSR4 CDK9 ARID2 TBC1D15 JUNB IGFBP5 FBXW7 MDM2 RAB26 CHD4 SIGMAR1 RCAN1 ELP2 C1QBP DEK PTP4A3 SIN3A GAS2 TFPI2 PSEN2 MLF2 SYNCRIP SLC31A2 MED10 HSF1 NGFR DLGAP5 DUT LTBR CDC42 ARID1A TCF12 NCKAP1 USP45 SMURF1 MAL2 AP1S1 C1QL3 PDHB MOB1A SH2B3 FBLN1 ATP6V1E1 PSEN1 LAMA4 DNAAF5 BRF1 PTPA RBX1 SNRPN RNF4 FOXP4 KCTD3 TNFRSF19 CLOCK HNRNPAB FLNA TGIF1 LDLRAP1 SRCAP NR0B2 BRSK2 SHBG HNRNPL HSPD1 RFC1 ORC6 COPB1 SERPINH1 TSN CTBP1 PRNP PSMB10 C19orf25 ARMC6 USF2 SERPINE2 PLG PTK2B EPAS1 RANGRF MAP2K4 FST CNTF EXOC3 ITGA8 MRPL12 PRKCA LBR CARD10 PRKCZ UBE2G2 PACSIN3 IL13RA1 UBQLN1 BAZ1B APP CTNNA1 HES1 TPPP PSMD1 DLGAP3 PSMA1 SCYL3 PSMD11 POLD1 CDH1 SCN5A MAGED1 PDCD10 ASAP2 TP53 TRIP6 TNNI1 PTPN11 FBH1 GOLGA4 ARCN1 COL4A1 TNPO3 MED15 KDELR1 ACP6 SRI ESR1 PPP2R5D NAP1L1 GPRASP3 RERE HTR2C MUSK MPDU1 CRY1 SPEN PIK3AP1 CCT3 PIR GJB1 LRP1 PAPSS1 GABBR1 GMFB SKP2 MAP1A PTK2 DDIT3 E2F5 PRMT1 ETF1 TGFBI EGR1 ARRB2 CSNK2A1 RABEP1 SPTBN4 PPL TIMM50 LIN7C RXRA EIF3I SGTA CBLB GALE PLAU PLCB2 PTPN9 HSP90B1 ANXA1 ASGR1 GAST FADD IVNS1ABP ST14 SFN GEMIN5 RPS3 AP1S2 SAP18 KLF10 BEND5 STYX DUSP1 LONRF3 PIK3CA OBI1 BFAR MYO6 CCL22 NUDT18 CBFA2T2 NME1 VIL1 FKBP8 VPS72 SEMA6A PRCC PSMD4 KCNA5 TEX10 TRAF1 HFE PPP1CA FBXW2 FOXP1 FGF1 MAT2A MBP RBM39 MAP3K14 REXO2 NDUFA9 UBE2E2 PARD3 NOS3 ACTR3 RCOR1 AFTPH CDC25A LLGL1 FBXO21 TAB3 FBL PPIB SMAD9 CD93 CDK5 CDH2 SNAPIN AXIN2 MAP3K10 PPP1CC CREB3 PPP3CA ITGB5 MORF4L1 MTNR1A GNAI2 ANAPC5 TAF9 NID1 RAD51C ALCAM CHD1 GSTT2 CCNE1 ANXA7 CEP135 DEFB1 PSMD3 ADORA1 RAB14 ORC1 SH3YL1 PPOX ARG1 OPCML COL3A1 GGA2 REV1 CCND1 PNRC2 PLS3 RAD51D GTF2A2 EIF4G1 SETDB1 DDX19B TNFRSF1A VDAC1 PPARD MCL1 NRIP1 RAB34 TPD52L2 MPZL1 BCL2L1 CLIC4 RIT1 STX4 COL6A3 FXR1 EXOC8 NPPA SAP130 EPB41 STARD13 TIMELESS GSS SMARCE1 SUV39H1 CLDN11 SPAG9 ITGAE ELK1 TRPC4AP AHR ENO1 CSNK2B SGK3 HNRNPK NOTCH2 CDC6 PUM2 NCOR2 ZNF365 WDR5 MBD2 TNFRSF14 TRIB3 PIK3R3 COP1 PRPF40A GLRX DHX36 VLDLR PPP1R9A IKBKB COMMD1 TRAF3 SLC34A1 MCM7 LRRC41 CCDC91 TFRC WWTR1 RRM2B PPP2R5E PKN3 HOXA7 NPAS2 RRM1 BCLAF1 ZNF496 DARS1 GATA4 STUB1 STX8 CD3E NMI TBK1 CALD1 SLBP AXL ADAM9 GIGYF2 ARID4A PAFAH1B1 SNX2 LEMD3 KLF1 SNCG GFER TP73 TJP3 ENG HNF4A FUBP3 SLC26A3 ASL UBE2I AKAP13 KLF11 DLG4 SORBS3 IGF2 KLKB1 PTPRM KNG1 GIT1 NFIL3 HSPG2 FGF10 GNL3 SNAP25 USP18 ID2 REL DTNBP1 FBXW4 HNRNPUL1 APEX2 ARL5A SUN1 DNAJA3 RAB11FIP2 AP2M1 EMD XRN1 CBX2 TOPORS ADH1C EIF4EBP1 CD46 CELF1 EPS15 CIB1 UXT RAB11A LIN9 IKZF3 CDT1 ADAR RXRB MCM4 SORBS2 NFKBIA NUCKS1 NCOR1 VIM IL6R SON POLR2L RAD17 ZBTB33 ST13 MPG ASXL2 ADAM15 CAMKK1 RBBP7 CUX1 MMP14 RFC5 SYNJ1 HCFC1 NME2 DCTN4 CFDP1 TSPAN4 TRAF2 PLPP3 UGP2 GAL3ST1 ANK3 ZW10 SSB NR1I2 IKZF1 RCVRN PPP6C HDAC7 CTSB FABP5 P4HB XBP1 CD4 ATF5 KHDRBS1 IFNAR2 SMNDC1 STAM2 MAF DNAJB1 PIK3R2 ELN NEK6 TOMM34 KTN1 RDX IPO7 TAOK2 GAB2 APPL1 RFC2 ITGA5 SCAP XRCC6 SAE1 NDUFB4 FBXL3 ILK TXNL4B NAB2 CCNA1 RPS6KA3 HOXB9 BCL6 AATF PNRC1 CDKN1C AP3M1 PSMC1 TCOF1 GCH1 ADA PORCN EIF4B ARL1 COPS2 ZNF106 HCFC2 CYP2E1 BBC3 ZNF446 RNF130 MED25 TUB LTF SNAP23 RORB SDAD1 POLR2B AMD1 PFDN6 CSPG4 EIF4A2 FOSB TIMM9 TRIP4 GSK3B NEIL1 BMP2 TPD52 NELFB SGK2 ARHGDIA PEX19 COQ8A PAK4 CYTH1 POLD4 OSM SVIL SLC16A2 UBE2E3 CUL2 CASP14 UIMC1 NUP37 CP PTPN1 BACH1 GFI1B DCTN1 TRIM37 GTF2H1 LMO3 AGTPBP1 HPS4 TAX1BP1 ARSA DVL1 KCNQ1 PDGFC ELK3 ZEB2 MED17 CSK PAK1 CTNND1 KCNIP3 PTPN2 PDHA1 TRAM2 ATP23 G6PD DEDD2 NSF NADK CIAO1 ELAVL1 NRF1 NHERF2 MED8 HTATIP2 GMNN WWP2 SORL1 TGFA GADD45A LMNB1 RELN HIF1A EIF5 LCK HOPX FBXO7 PRKCB FNBP4 HSPA4L SMAP1 LIG3 CLSTN1 MAP2K1 DCAF7 TSG101 GOT2 PRKD3 CYB5A FGFR1 KDM4A ADRB2 HDAC11 MOCOS RING1 SF3B1 CAPN2 RARA PER3 FLOT1 P2RY1 SP3 TIPARP ASF1B BRCA1 PSMA3 NCOA3 ADGRB1 SPTAN1 PSMA2 SPTBN1 POR GNAO1 PHYH HSPA2 BTG1 SNUPN INCA1 OCLN ALDOB MAP4 ITGB3BP TRIM11 SCTR BDKRB2 NCOA6 ATP7A GTF2IRD1 FGB HSPB1 PDGFD VEGFC TOP1 LRIT1 F11 NDFIP2 PDK4 ZNF398 TMLHE PAN3 ARMCX2 ETV1 GHR TRPM7 TXLNG FBXL15 CCT7 FES CD7 FUS PAFAH1B3 IQGAP1 NCK1 PDCD4 SKI ABL1 LCP2 PIAS3 RB1 GDI2 MMP2 VSTM2L IL15 TEF MCM3 BNIP3 SH2B1 ADIPOR1 RORA PPARA POLR1H CHKA MAP3K12 GCHFR CLPX CD44 NUP50 S1PR1 RPS3A PTPN13 CRYAA COMMD7 S100B RPS6KA1 MNAT1 ACP3 CSE1L MAGI3 TFAM CRYBB2 CLPP DGKD SEH1L UBE3A SOCS1 POP4 IFNGR1 ERI1 OFD1 CTLA4 CREB3L1 AIP DOCK4 SYT11 CUEDC2 CSF2RB TJP2 MIA2 NUP107 CD82 AVPR1A RBPMS HDAC2 PFKFB2 MCM10 DSP STIP1 SNCB DEPP1 RBPJ JUP TRA2A PA2G4 TAP1 IL1RAP TNNI3 EGFR YWHAH CRY2 UBE2V1 PTPRS FXR2 MTX2 ITGB3 PDPK1 ATF4 SMAD2 MEF2A CFTR PTPRE PARN MARK4 CCT5 LSAMP HAUS1 ZBTB21 POU2F1 TRIM2 GOLGA5 RBFOX1 ETHE1 SMC4 PXMP4 CIPC ST6GAL1 CDK17 MOB4 PRKCG NIPSNAP1 KCNC1 MAP2K3 SMC2 TYK2 EIF6 IL1R1 ORC2 PSMA7 PRKAR1A PAK6 PTPRC KPNA4 DIO1 MYH9 ATXN2 EXOSC9 FZR1 SERPINC1 BNIPL GSTK1 SLC4A4 CNPY4 HNRNPD BMPR1B H1-2 CASP2 PPFIBP1 RAB3A RELL1 DPP6 DBN1 CLTA BIN1 ZDHHC17 SPP1 PRKCD COL4A2 TIMP3 SDC1 ARHGEF7 RALBP1 POLR2A SMAD1 AGAP2 MPO NPPC PKN1 RUNX1T1 GUCY1B1 MTA2 F2 SLC30A9 HDAC1 OCRL ZBTB43 SKIL GATAD2A TNS2 SKP1 TFE3 SRSF4 CDC42EP4 ESRRG EXOC4 TRAF6 CASP8 SMARCA5 PLCG1 BACE1 PKHD1 PPP1CB BHLHE41 MED28 SIRPA CCNA2 TUSC2 FAM162A ATF2 BIK DERL1 DDX5 GRM1 UBE2R2 UPP2 APOE GFAP EPHA7 TTC1 HNRNPF FOXO4 BAG4 STAT3 FKBP4 UBAC1 HNRNPM RAMP2 PDK1 ACTN1 SV2C ELP1 CCDC85B ARF6 FOXG1 MARCKS B2M ARR3 NR6A1 BACH2 SMAD4 VTA1 NR1D2 NR1H3 CASP6 MDFIC THAP12 PDLIM1 GLO1 CIITA STXBP1 YWHAG ATP6V1D RFX2 SEC13 BRD8 XAB2 CBLC FOSL1 FN1 STOM PDHX ASF1A KIAA0930 CADPS2 TGM1 PRELP ITPR3 RFXAP MYO1B PDCD2 RUVBL2 SCMH1 KCNC2 NUAK1 VCL SERPINA7 THSD7A EZH2 ACAT1 PRDX5 GABRB2 COL1A2 NID2 CEMIP SORBS1 STX1A HOMER2 AVP TPD52L1 HSPA5 NONO ARNT TGFB1 SOX9 VAMP3 CNTNAP4 STX6 CDKN1B ING1 ROCK2 ACVR1 PSENEN BMPR2 KPNB1 DNTTIP2 PHIP RPL23 FYN NT5E MME COPB2 AVPR2 RASSF1 WDTC1 TBCD PRPF6 SNIP1 ELANE ACAT2 PIP5K1A AQP4 DAP3 SYNE1 DLG1 LPL FBXW11 PSMA6 TLX2 ARHGAP31 GREM2 BHLHE40 RALA APBA3 ATP1B1 CASP3 CUL1 YWHAZ TFDP1 CXXC5 DNPH1 PNKD MMP9 BAD AK2 RIPK1 PITX1 MAP3K8 PTP4A2 S100A13 ARAF CCDC59 CITED1 ELK4 PSPC1 CD247 PER1 PRKAA1 SPMIP9 TIFA TP53BP1 DROSHA ARHGAP9 ATXN1 SRC WIPF3 AKT1 NCOA5 RORC RND1 RNASE4 PCBP3 BATF GGA1 CBFA2T3 FBXO34 SERPINF2 PFDN2 PSMD7 TEDC2 STAM PRMT2 WEE1 EIF2AK3 YY1 COL5A3 YWHAB GATAD2B PDE4B PIK3R1 DNAJC3 RFXANK SH3KBP1 THRSP MAPKAPK2 NELFE NUP133 DYNLRB1 NEDD8 FIBP RELA TGM2 ZBTB14 DDX1 PSMC2 GRM3 CUL4B AKIP1 PAICS NBR1 DIAPH2 MAP3K3 SMUG1 BSG CIRBP SCAMP1 EXOSC10 FHL2 MRC2 GPRC5C NUAK2 CYTIP PPP2CA USP7 CGN PPARGC1B JADE1 PPP2R5A DENND2B EIF4H NHERF1 DOK2 MPDZ ZMYND8 TIMP2 URI1 CDC37 GTF3C2 ITGA3 ATN1 WRAP73 CNMD NR1H4 HOXA11 MAD2L2 PFKFB3 CBX1 PPM1B CALM2 TLE5 MED30 TNC MED29 DLGAP4 SMYD3 H1-4 MTHFR SPI1 NR2E3 GOLGB1 WNT5B POU2F2 DNMT3B NELFA DDX20 HDAC6 MLLT10 APBA1 G3BP2 HDAC5 NBN GTF2B CHPF MED13L BDNF TMT1A ATF7IP APPL2 SRF CMBL COPS4 REV3L MYO7A ALB PHLDA3 PBRM1 FGFBP1 IRS1 TMPO FBLN2 ZFAND5 RACK1 RGS2 GRIN2B GABARAPL2 CDK19 PCMT1 BRF2 SAT2 CFLAR GRB10 DNMT3A TBP NUDT21 SCNN1G RUVBL1 CACNB3 NR5A2 PPHLN1 ICAM5 HACD3 LIN54 RBBP4 ITSN1 TSC22D3 NR1D1 MSN GDA NFKB2 PTP4A1 USP16 CEP44 BCOR TINF2 DBP MYH10 PTTG1IP YEATS4 TEC LAPTM5 DDC NR5A1 CSNK2A2 COPA PPP1R1B MAPK1 HAX1 NCBP2 HSF2 TGFB1I1 HAP1 ABCD2 FGA POLR2E MATN2 KAT2B ZBTB18 MAP3K5 HBP1 IGF2BP1 NDEL1 REC8 COL7A1 STK11 PML ACOT2 RAB5A CDKN2A SNW1 CRIP2 TNNI2 SYN1 MAP3K7 CLDN1 RASA3 EIF4G2 CCNE2 ANXA2 S100A4 RHOD FGG NUMA1 STK39 CA2 GMEB1 ERBB3 RAPGEF6 PICK1 MET HLF GRB14 FANCL FKBP5 WNK4 ACHE VEZT SNX4 AQP1 CLEC3B CCNG2 NQO1 RNF14 METAP2 PATJ RRM2 RBL1 YES1 DDOST TBL1XR1 RBBP5 ATOX1 INSR MCC SLC16A1 POLD2 PMVK PIM3 COPS5 CHRDL2 ABCA1 IPO5 PDZK1 CNOT8 DIDO1 STX2 TCF20 PKMYT1 SLC23A2 TAB1 CREM FOXN3 MAP3K2 TRAF3IP2 RBL2 CDC27 MARK3 RAD51 HSP90AA1 INHBB TFAP2A KLF9 SIX3 BOK SRSF10 PFN2 DCC POLE4 BMAL1 PFDN4 CDK6 NR1H2 GLS2 LIN7A IRS4 EEF1D MAX TUBB2A DMAP1 MARCHF7 FAM120B DOCK3 CBL GRIN1 UBXN1 GPSM2 YAP1 PNKP PTEN ITGA6 ALG13 PER2 PPM1A GORASP1 STXBP3 LGALS9 OASL TRAK2 STAT1 EPOR RGS16 GNAI3 CHUK CAMLG SH2B2 NFATC2 MXI1 TFB2M WRNIP1 PTPRF KDM6A KHSRP BRSK1 EP300 APOA1 SPRY4 PHC1 RAB5IF TOMM70 UCN3 MAP2K6 SGK1 ACTR6 IL15RA IL2RB CDA BCAR3 NCOA1 ORC3 LMX1A TLK1 NR3C1 ATP6V1H CA4 LUC7L2 MTX1 INSIG2 APH1B AP2A1 KSR1 FDX1 GPRASP1 CLU MED12 CTTN KRT6A NUCLEOLIN RHO MSX1 MGMT SMARCB1 STK35 LMNA EIF3E CBS XPA STAT5B NECTIN1 IL4R NFKBIB KCNIP4 CD47 TSC1 PPP2R1A SDC3 TNNC1 PTPRK GATM CAMKK2 BRD4 REPS2 SMAD3 PCBP4 DLGAP2 CBX5 PPP2R1B ESR2 NAB1 PSMC4 ACKR5 ACY1 JAK2 XRN2 CDK4 GNAZ TDP2 GRB2 HDAC3 RSBN1 PPP5C TFDP2 CCND3 CASK RFX3 DCN RNF8 COL18A1 AHNAK KDM5B CRLS1 CHMP2A PDGFRA TIMM10 CNOT2 TPI1 MAFK HSPB8 RHOG PTPN12 CROT LDB1 THRB VCAM1 UBE4B SAT1 PHGDH NUFIP2 ACTC1 OAT FOS NEDD4L RIPK2 ELOC ORC4 RAB11FIP5 TACR1 ISL1 WASF3 BZW2 JUND FAS TARDBP BCAP31 RHOQ VAPB SYT9 SPARC RCC1 PRPF19 ATRX RALGPS2 ZNF451 ITGB1 VAV2 AKT2 NR2C2 FABP1 TLE1 PIN1 CASP7 ZC3H10 SNCA S1PR3 HNRNPDL PSME3 SMC1A ADRM1 BMAL2 NEDD4 FGF4 RPS6KB1 LRPAP1 XIAP MAPT CITED2 FANCA EIF2S1 RFX4 MAD2L1 RHEBL1 AP1G1 HACE1 TRIM24 CEBPG PIK3CD BCL2 CUL9 TRAP1 MED24 PARK7 YAF2 PIGT ENO3 RNF141 RANBP1 APBA2 VPS11 PDZK1IP1 USP2 MAPKAPK5 SCAMP2 CD81 NGEF APH1A GRK5 NUP85 SELPLG COL5A1 RASAL2 STXBP4 VAMP8 ZFAND6 BID ELF1 THRAP3 PANK2 ORC5 ZBTB17 TNPO1 EXOSC8 SMAD5 CD40 ITPK1 HDAC4 EIF3A CEBPA DYRK2 PRKRA MBIP RYR1 DNMT1 UTRN SOD1 F2R LMO2 LEF1 SORT1 GJC1 CLTC FASTKD4 FMR1 PDGFRB TAB2 GNAT1 IGF1R ILF3 FANCC PRKN RNF40 PUF60 NPHP1 TCF4 CALR DLG3 SP1 ATF1 FGFR2 LIPG CHEK1 SP4 SOCS2 GSTZ1 SYT1 SLC2A2 CNOT6 TBCE TGFBR1 RASA1 GADD45B MAP3K11 BCAR1 LSM8 CAMK1D RGS9 HR BRMS1 FGF9 PSMD2 BTRC VAMP2 PTBP2 YWHAE LGALS3BP EFNB1 DAXX DRD1 NR0B1 YWHAQ GRIA1 MTHFD1 LAMA5 TBPL1 TIMM13 PTPN6 EFNA1 HSPA9 KBTBD3 TOMM20 STAP2 ITGB7 HPS1 THEM4 TCEAL9 SECISBP2L SELENOS PFDN1 STK24 KCNK3 MAFF SF3B3 NOTCH3 PRKACA CD9 SERINC3 PCBP2 FNBP1 BIRC5 CIRSR HIPK3 PITPNA PLK1 UBAP2L CNTN1 UBTF GRIN2D ZNF277 OXSR1 CD22 SWAP70 KLHDC2 KLF13 ADM IL1B CAV1 EIF2AK1 MEF2D ALDOA IRS2 BAG1 TNFRSF1B SIM1 ID3 UBE2E1 TMEM11 ZAP70 SH3GLB1 RAI14 KIF4A RPLP2 RABAC1 PGRMC1 DMD LXN CHCHD3 BRCA2 EED ACLY ETFA PLEC PPP1R15A STAG1 QKI PDE2A ACADVL TRA2B CUL3 LHX2 SKIC8 CUL4A IRAK1 EXOSC5 C1D HEXIM1 CDON EIF4E MCRS1 NR3C2 MAG UBE2B RNF167 SNX6 ADIPOR2 WWOX ABCD1 CDC34 TNIP1 POP7 SDC2 PTS SMARCC2 TESK1 BAIAP2 RAF1 PROC CCN2 PPID DLAT PJA1 STRAP SV2B SKAP2 RALB PDGFB CNTFR BCL2L11 DNM1 PEX11A PRPSAP1 SATB1 EIF2AK2 HSPA4 STX7 SMARCC1 TTPAL ESRRA RIF1 LSM5 EPHA4 RNF11 VPS18 NTRK1 WASL ACTN4 SIRT2 NT5M SMURF2 VAV3 CSNK1D CRYGC STAT5A B3GAT3 IKBKG PTCD3 FNTA PGR AP1G2 CDCP1 CTNNB1 MAPK8IP2 PXN PTBP1 ABCB11 KIF1B SMARCA2 RHOJ CPT1A PDCD6 NCAPG INHBA AR SPHK2 PLRG1 XRCC3 TBCB RGS20 NCOA7 DNMT3L INSC GSN CXADR IRF4 MAPKAPK3 RPA2 SYT4 HOOK1 COL4A4 KDM5A ABI1 TTF2 EPS8L2 ZNHIT1 SREK1 CDH4 AHSA1 CDC7 IRF7 SOS1 KPNA2 POU4F2 PI4K2B ARF5 TRADD ABCD3 NSMAF MRFAP1 NFKB1 USF1 SCNN1B ANKRD28 IPCEF1 PSPH WNT3A WRN PAM ANAPC7 USP4 CABIN1 STXBP2 NPAS4 NARF OAZ2 TNFAIP8 MRPS7 NEK3 FEZ1 CENPF SERPINB12 TBC1D10A STXBP6 HOXA9 MAPK3 MAFB SH3D19 MAPK14 HOXA10 ARHGAP24 RAB8B TJP1 BLMH DHX37 CREBBP GRB7 IKBKE CDCA3 FOXO3 BTK GABPA IL1R2 REPS1 SRP9 RNF138 NR2F2 CHMP2B TIMM44 KRT15 HGS CNOT1 STYXL1 SCN1B PKM MARCHF5 CPAP MED23 RAD21 PRKG1 TERF1 GNA13 S100A10 CNOT4 STON2 GATA6 VDR SACK1F HOXC9 NOS1 IRF5 SYK CHM INS PLD1 HSPH1 PLXNA2 CDC37L1 SCN4A NAPA TBXA2R COL4A3 NPNT IRAK2 TAF10 MRE11 MED1 GTF2A1 PLEKHA1 SRP72 TRIM21 SCNN1A SIN3B MALT1 PTK6 ATP7B WDR6 RAP1GAP THRA PSMD6 DR1 CACNA1B ANXA5 RAC1 FTSJ1 CNP PCSK4 APLP1 DUSP3 IL2RA SHC1 CASP9 CARHSP1 DCAF6 AZIN1 DEDD CLDN5 CHD9 HTT MAPK12 LGALS1 PRKAB1 PCBP1 IRF3 HABP4 COL26A1 MYO5A EDN2 ALPL BZW1 DRD3 RLF RNF5 NCOA2 ADD1 PRKAR2A CAPRIN1 ENAH CTDSP2 ITPR1

Column: pgen.1003398.s008.xlsx-46_circadian_components_Fig1-Symbol_human
Caption: or clock-associated components (Figure 1A; for justification of our selection see Text S1 and **Table S1**)  List of PPIs among circadian clock proteins as well as enrichment and extension of the circadian PPI network (refers to Figure 1 and Figure 2).(XLSX)  Click here for additional data file
Genes (40): NR1D2 RASD1 PPP1CB NR1D1 RORB CSNK2A2 PPP2R1B WDR5 CSNK1E RORC EZH2 PPP2CB PPP1CA BTRC FBXL3 PPP5C RORA GSK3B FBXL15 FBXW11 NPAS2 PER3 PPP2CA DBP CSNK2B PPP2R1A PPP2R5D PPP1CC CRY1 CRY2 PER2 PPP2R5E PER1 PRKACA CLOCK PRKCA CSNK2A1 NFIL3 NONO CSNK1D

Column: pgen.1003398.s008.xlsx-PPIs_from_Y2H_screen_Fig1B_C-Symbol_human_gene_A
Genes (28): NR1D2 PPP2CA RORB CSNK1D PER2 PPP2R1B PPP2R1A NONO BHLHE41 CSNK2A2 PPP1CB FBXL15 CSNK2A1 PPP1CC PPP2R5E NPAS2 CLOCK PPP2R5D CSNK1E CRY1 CSNK2B FBXW11 CRY2 BMAL2 BMAL1 PPP1CA BHLHE40 CIPC

Column: pgen.1003398.s008.xlsx-PPIs_from_Y2H_screen_Fig1B_C-Symbol_human_gene_B
Genes (33): BHLHE41 PPP2R5E RASD1 BHLHE40 PPP1CC CLOCK PPP2R1B NR1D2 NPAS2 FBXW11 GSK3B RORB PPP2CA PPP2R5D DBP CSNK1E PER1 NFIL3 PPP2CB PER2 PPP2R1A CSNK2B CRY1 EZH2 PPP1CA PRKACA RORC NONO FBXL15 RORA PPP1CB WDR5 CRY2

Column: pgen.1003398.s008.xlsx-Reproduced_PPIs_Fig1-Symbol_human_gene_A
Genes (13): CSNK2B PPP2R5D CSNK2A1 CLOCK CRY1 PER2 NONO PPP2R1B PER1 CSNK1E CRY2 NPAS2 PPP2R5E

Column: pgen.1003398.s008.xlsx-Reproduced_PPIs_Fig1-Symbol_human_gene_B
Genes (14): PER2 CSNK1E CRY1 CRY2 NONO CLOCK PPP2R5D PPP2R1B CSNK2B CSNK2A2 CSNK1D PER1 PPP2R1A PPP2R5E

Column: pgen.1003398.s008.xlsx-Enrichment_UniHI_MAN_Fig2-Symbol_human_gene_A
Genes (22): PER2 PPP2R1A GSK3B PER3 CRY1 CSNK2A1 CSNK1D PER1 NFIL3 NONO RORA CRY2 BTRC PRKCA CLOCK PPP5C NR1D1 EZH2 PPP2CA CSNK1E BMAL1 PPP1CA

Column: pgen.1003398.s008.xlsx-Enrichment_UniHI_MAN_Fig2-Symbol_human_gene_B
Genes (25): RORA PER3 PPP2CA TIMELESS PPP1CA CSNK2A1 BTRC PPP5C EZH2 FBXL3 BMAL2 PER2 NFIL3 PRKACA GSK3B WDR5 FBXW11 CLOCK PPP2R5E PRKCA NR1D1 PER1 BHLHE41 CSNK1D PPP2R1A

Column: pgen.1003398.s008.xlsx-Extension_proteins_Fig2-Symbol_human
Genes (88): ATF1 DNMT3A SPI1 DDIT3 GNB1 NPAS4 GNAI2 RARA EED DTL NME2 HCFC1 TREX1 TIPIN UBE2I NCOA2 RBBP5 NRIP2 HCFC2 GRWD1 ASH2L AR NCOA5 EP300 HSP90AA1 ATN1 PSMC5 AKT1 AHR NME1 HDAC1 NOS1 NCOA3 RXRA DNMT1 NCOR2 HDAC2 SFPQ MYOD1 PCNA HIF1A PASK PSPC1 SNRNP40 DDB1 KAT2B CREBBP CREB3 BATF GNAI1 NCOR1 CEBPG PXN KMT2A CHD4 STAT3 DNMT3B NR0B1 SUZ12 MEN1 HLF CUL4B E2F6 MED1 CREB3L1 NR2E3 PHF1 VAV1 SP1 GPRASP1 CREM POLA2 NCOA1 POLR2A CHEK1 CUL4A MCC LMO3 NOS1AP ATRX CEBPA MYC PML DR1 VCL EPAS1 TEF CA2

Column: pgen.1003398.s008.xlsx-Extension_interactions_Fig2-Symbol_human_A
Genes (92): NCOA3 NFIL3 POLR2A STAT3 RBBP5 RORA CSNK2A1 NR0B1 PML DNMT1 CUL4A CUL4B KAT2B MYOD1 CA2 ATRX DDIT3 CSNK2A2 SFPQ AR DNMT3B PRKCA NME2 DR1 NCOA2 PXN CREB3L1 E2F6 UBE2I RXRA CHEK1 BMAL1 AKT1 NOS1AP NPAS2 RARA CHD4 HLF HSP90AA1 DTL DNMT3A CREM ATN1 CSNK1E PPP1CA MED1 CEBPA NME1 CREBBP ASH2L NR1D2 HIF1A HDAC2 PASK DBP ATF1 MYC GNAI1 GNAI2 PPP2CA EZH2 HCFC1 SP1 RORB BATF DDB1 EED GNB1 NR1D1 TIMELESS CREB3 SNRNP40 NOS1 NCOR1 AHR TEF NCOA1 PCNA CSNK1D KMT2A MEN1 MCC EPAS1 EP300 PSMC5 PER1 HDAC1 CEBPG GSK3B WDR5 NONO VCL

Column: pgen.1003398.s008.xlsx-Extension_interactions_Fig2-Symbol_human_B
Genes (110): HDAC1 RBBP5 CREB3L1 PER1 DNMT3A CEBPG CSNK2A2 PPP1CC HDAC2 WDR5 SNRNP40 PSPC1 PPP2CA TEF VAV1 CSNK2A1 CSNK2B MYC NFIL3 PPP2R1A PRKACA RORB POLA2 VCL DNMT1 HSP90AA1 BATF DNMT3B PML HCFC1 NME1 NPAS4 PPP2R1B PER3 HCFC2 TIMELESS NCOA1 AR SP1 RORC CHEK1 CLOCK CREM NR1D2 ASH2L NCOA3 GPRASP1 NOS1AP BHLHE40 RORA CEBPA EPAS1 PPP2CB BHLHE41 CREBBP NCOR2 MCC DBP RARA PCNA SPI1 PXN PASK NOS1 UBE2I KMT2A NRIP2 GSK3B NCOR1 AHR AKT1 PPP5C LMO3 STAT3 KAT2B MYOD1 EED HIF1A ATF1 PRKCA ATN1 NCOA5 MEN1 EP300 BMAL2 NCOA2 NR2E3 RXRA GNAI1 CREB3 EZH2 TIPIN PHF1 PPP1CA TREX1 NPAS2 NONO DDIT3 POLR2A SFPQ CUL4A SUZ12 HLF GRWD1 BMAL1 DTL CUL4B MED1 NME2 RASD1
